Paper: PMC10853003
Gene lists read by software from the paper's tables and supplementary files (Rummagene). Names were converted to human gene symbols, whatever the organism studied; row order is not kept.

Column: evae009.nxml-Table_2-Genes
Genes (27): ZNF45 MYH3 LRRC32 SNRPN ARHGEF19 CFAP61 MRGPRX4 CMYA5 KRTAP7-1 COL5A1 AADACL3 OR13G1 OR2T4 PCARE ONECUT2 TRMT9B CCDC50 KCNQ2 OR10G9 KLHDC7A PAX2 QRICH2 ATOSA CRNKL1 PLEKHG4B PLEC PGAP6

Column: evae009.nxml-Table_3-LD-ABF
Genes (10): HLA-DPB1 C4A SPPL2C MAPT PLEC F5 FUT2 HLA-C HLA-DQA2 CYP2E1

Column: evae009_supplementary_data.docx-17-Gene
Genes (17): OR2T4 SP110 HLA-C AHNAK2 GBP4 GPC6 OR5P2 FNDC1 PSMD13 MICA SIRPA OR6K6 OR51B6 ZNF280A CNR2 ZNF568 HLA-DPA1

Column: evae009_supplementary_data.docx-18-Gene
Genes (18): HLA-DQB1 PSMD13 OR2T4 GBP4 HLA-DPA1 HLA-C OR5P2 HLA-DQA1 OR52E6 AHNAK2 GPC6 MICA OR51B6 CNR2 OR6K6 SIRPB1 SIRPA ZNF280A

Column: evae009_supplementary_data.docx-19-Unnamed_0
Genes (66): HLA-DQA1 RGMA SPATA3 HRNR ZNF280A OR52E6 SIRPB1 ACSF3 SPTB FLG MUC16 AHNAK2 OLR1 GBP4 MUC5B PSCA PRH1-TAS2R14 OR51F1 CCDC57 CNR2 RAB36 SUMF1 OR5P2 MICA CENPF TYMS VARS2 HFE ENOSF1 HLA-DRB5 FCER2 OR51Q1 MGST3 LGALS8 SPINK5 PLIN4 MYO3A HLA-A OR2T4 PYROXD2 HLA-C HLA-DQB1 MEIG1 GPC6 OR6K6 HLA-DPB1 PSMD13 DMBT1 TRAF3IP3 CEP170B HLA-G COL5A1 OR51B5 HLA-DPA1 ESYT2 PRH1 MDC1 MUC22 CCSER1 HLA-DRB1 TAS2R43 SIRPA OR51B6 MYO9B MMP26 HLA-B

Column: evae009_supplementary_data.docx-20-Unnamed_0
Genes (74): MDC1 CCDC57 DMBT1 SPATA3 MICA PRH1-TAS2R14 GAA UGT1A7 SUMF1 COL5A1 TYMS HRNR CMYA5 ZNF568 UGT1A5 MUC16 FLG SIRPA MUC5B FCER2 HLA-B OR51B5 MYH3 TAS2R43 HLA-C OR6K6 OR5P2 LGALS8 UGT1A6 HLA-DQB1 SPTB PSCA OLR1 HLA-G ZNF280A CNR2 MYO9B SPINK5 OR10AG1 AHNAK2 PSMD13 UGT1A8 OR51F1 HLA-DRB1 MYO3A CCSER1 OR51B6 ENOSF1 TRAF3IP3 HLA-DRB5 GPC6 SP110 UGT1A9 OR51Q1 GBP4 HLA-A MGST3 HLA-DPA1 ESYT2 CENPF PLIN4 HLA-DPB1 FNDC1 MMP26 PRH1 UGT1A10 ALPK2 PYROXD2 MEIG1 OR2T4 CEP170B RAB36 RGMA ACSF3

Column: evae009_supplementary_data.docx-21-Unnamed_0
Genes (28): MYH3 MRGPRX4 ZNF778 OR2T4 OR10G9 OR1S1 ONECUT2 KRTAP7-1 PGAP6 PAX2 AADACL3 SELENOO ZNF45 ARHGEF19 PLEC HFE CMYA5 CYP4F2 KCNQ2 COL5A1 QRICH2 PCARE KRTAP10-9 CRNKL1 KLHDC7A CFAP61 PLEKHG4B TRMT9B

Column: evae009_supplementary_data.docx-22-Gene; evae009_supplementary_data.docx-22-HGNC_ID_gene
Genes (16): LILRA1 MICA SIRPA HLA-C HLA-DQA1 LILRB2 HLA-B HLA-DRB5 HLA-DPA1 ALPK2 HLA-DQB1 HLA-A HLA-G CD200R1 SIGLEC16 IL33R

Column: evae009_supplementary_data.docx-23-LD-ABF_1; evae009_supplementary_data.docx-23-Gene
Genes (11): F5 SELENOO HLA-DQA2 HLA-C SIRPA ABO OR51B6 CYP2E1 HLA-DPB1 RALGDS KLHDC7A
